Paper: PMC9327212
Gene lists read by software from the paper's tables and supplementary files (Rummagene). Names were converted to human gene symbols, whatever the organism studied; row order is not kept.

Column: 40364_2022_Article_397.nxml--Target
Caption: role in balancing cell survival and apoptosis to affect the pathological processes of NPC [**1**]  miRNAs regulating the PI3K/AKT signalling pathway in the pathogenesis of NPCmTORelF4BAXLTRIM29USP1IGF1VEGFFGF2PTENRB1TGFβR2
Genes (8): FGF2, USP1, VEGFA, PTEN, TRIM29, AXL, RB1, IGF1
